Paper: PMC10130614
Source: Rummagene, which extracts columns of genes from supplementary tables. Genes are given as human symbols even where the study used another organism, and not in the table's order.

Column: BLOODA_ADV-2022-008362-mmc1.xlsx-Supplemetal_Table_3-Supplemental_Table_3_List_of_29_genes_identified_in_Figure_2I
Caption: Supplemental Tables
Genes (29): ACVR1B APLP2 CCDC88A CEMIP2 CKAP4 DSE DUSP5 ENC1 ERRFI1 HDC HPGD ITM2B KIF13B LAPTM5 NAGK NRIP1 PHACTR2 PPP1R11 PSAP RASSF2 RGL1 SDCBP SELENOM SLC25A4 SRC TSPAN2 ULBP2 WIPI1 YPEL5
